Gene lists read by software from the paper's tables and supplementary files (Rummagene). Names were converted to human gene symbols, whatever the organism studied; row order is not kept.

Genes (5): EGFR MME PAX8 CD274 CA9
Column: Table_2.docx-0-antibody
Caption: was assessed using Olympus BX50 microscope (Olympus, Japan). Detailed antibody information is provided in **Supplementary Table 2**  Click here for additional data file

Genes (708): FAM162B RNF186 CPED1 FAXDC2 CETP USP2 ATP2A3 EPHB6 SYNE3 KATNAL2 PTGDS CACNA1C CDH5 ITGA7 SPINK5 GSAP HCST EGFL7 OTULINL FOXD2 PGAP1 CMKLR1 CC2D2B BKGD CCDC178 PER1 CCDC141 CNDP1 MFNG ADGRG2 PYGM AKAP7 ANKRD20A1 SLC38A11 PPP1R16B RGS7BP CCDC30 RGN PLEKHA7 NPIPB13 MNDA ARHGAP42 LAMC3 ERBB3 TMT1A MEF2C LRRC17 ESM1 SOX18 GNA14 FZD4 TSPYL2 DOCK10 HVCN1 ARHGAP15 GPRIN3 LRIG3 SULT1B1 JAG2 COX4I2 SEMA5A CFD TLR7 PKLR TCP11L2 GLYAT FHL5 IRAK3 SRGAP3 CREB3L3 GK SOX13 UPB1 TP53I11 TMC8 SGSM1 SESN1 FOXO4 IGF2BP1 GRIK3 VASH1 KIAA0040 CES3 NR3C2 PCDH12 EBF2 LDB3 ABCG2 GPR65 ZNF362 CRY2 ALKAL2 EDIL3 PDE2A BCL6B NRXN2 AK9 INPP4B SIGLEC10 GRID1 SPAAR NFATC2 FAM184A RBP5 BACC1 CREBRF DLG2 TIMP3 APOD ADGRL3 RNPC3 PLCB2 AGMAT IQUB TBC1D10C CSPG4 PLPP1 CCDC171 CCR5 KCNMB1 COL25A1 HHLA2 FCGR3B ASCL2 HAAO ADAM28 PIK3CG TMEM273 TPSB2 FLRT2 IL16 HEYL LRRC19 RNF152 MYO1F LAIR1 ADCY1 ENTPD2 ISLR SNAP25 KIZ SMIM24 TNRC6C EMID1 LBH MARCHF1 KLHL6 STON1 GPIHBP1 FCGR2C TBX2 ATP1B2 CD48 CDHR3 SHE FGFR2 INTS3 CD93 ATP8B4 RGS5 FCGBP SH3PXD2A EDNRA OAS2 RIPOR2 IKZF2 WDFY4 DMD DACT3 CCDC102B RERG MYO7B VWA1 SCN2A RGS1 CALHM5 CAVIN2 PRKCB LILRB1 SLC16A9 PCDH10 KIF27 GRAMD1B PLPP3 SLC38A4 DNAH7 GVQW3 GIMAP1 ARHGAP25 SLC5A9 CLDN5 GPRASP1 COLEC11 COL15A1 PREX2 OLFML2A KLHDC1 ACACB S1PR1 TMEM174 CLEC2B CD3E LPL CLEC1A IDO1 NOTCH3 LRRK2 ITK DYNC2I1 ITGA10 CLK1 PDE4D DEPTOR PCLO PCDH17 DIRAS3 CDHR5 TRIB2 COL5A2 NKG7 VSIG4 FAM78A MPC1 FAM43A CD300LB AQP7 SPN MSR1 MMRN2 KLRB1 GPR4 OLFML1 F13A1 UNC5B JAM3 CPQ CIMAP1B ABCA6 GALNT15 VEPH1 ADAMTS4 CCDC121 TPPP3 RASA4 RAMP3 PLCH2 SCML4 ANO3 CES4A NOX4 CLCN5 CDH11 ZNF141 CA4 ANKRD22 ESR1 RGCC HERC1 CSPP1 LINGO1 FLI1 MEIS2 CCDC69 PTPRC RAMP2 TNFRSF14 MCF2L CENPC NRGN SLC27A3 RORC TET1 P2RY8 LDB2 JAM2 ABCC9 GGT5 ZC3H12D TLR5 VWF TXNIP ZBTB16 FCGR3A HLA-F BTNL9 KCNQ1 CD4 OTUD7A CCM2L GZMB ACE CXCL9 DYNC2H1 CLK4 FKBP5 PLXDC1 ASPN PDE4B MAP2K6 KANK4 PDGFRB CTTNBP2 MOGAT3 MAFB LRRC32 FAM13C GOLGA8R SORL1 HECW2 ANO1 C1QTNF7 KLF2 ABCA10 PDK4 SCARF1 TLE2 IFI6 CBX7 SLC7A9 IFI44 CD8A CD3D ZNF397 SLC22A23 AKR7A3 MYLIP THY1 SLC17A4 ARHGAP30 OLFML3 ACRBP LMO2 TRPC6 AEBP1 VIPR1 LILRB2 NCOR2 SELENOP ITGAL FAM167B STAB1 SPRY1 PPP1R12B TMTC1 LYL1 ADAMTS2 COL5A1 FES GOLGA8O IQGAP2 FPR1 MYCT1 SLC6A13 SLC7A8 GBP2 AVPR1B SLC2A5 CD74 APOM ELN GFOD1 CACNA1D FLT4 MYOCOS KLF15 GPD1 FMO4 GIMAP2 ST6GALNAC3 C1QTNF3 GOLGA8Q TMEM204 GNG2 NFIA PTPRB RTN1 ABCA5 PAMR1 PBLD FCGRT TSC22D3 SLC1A3 HEY1 CD33 CTSS PCDH18 WAS ZNF704 RHOJ MAN1C1 C11orf21 CSF3R APOC1 IL33 NRIP2 ACADL SYNE1 GASK1A MS4A1 S1PR3 CPXM2 TMEM150C DNAI7 CMYA5 AIF1 PDZK1 RTP4 MPEG1 SCN1A F2RL3 ADSS1 LYG1 FGFR3 HCK AIM2 CYTIP NPR1 PECAM1 SHANK3 RGL1 ARRB1 RCAN2 RGS16 LAX1 NR2F1 GALM GIMAP4 HLX FGD3 LIMS2 KCNJ8 SPI1 BTN3A1 DAPK2 NR5A2 FCN1 FLACC1 NGFR ANKAR NPIPB5 NOS3 CDH16 PLIN5 INMT TGFBR3 MEIS1 CD248 NCF1 PTGIR MGP IGFBP5 RESF1 GJA4 SERPINF2 CFAP53 EXOC3L1 ANKRD44 ARHGAP24 LRRC75B DNASE1L3 SCAPER HSF4 CHRM3 APOLD1 LMOD1 FLT1 SNED1 PLAC8 C4B DDX60 APCDD1 IL2RA FMO3 ADAMTSL2 ARRDC2 DOK6 JAML HIC1 CSF2RA OLFML2B HLA-DPA1 GNLY PTGER3 CXXC4 CCL4 ECSCR SRGN GAL3ST4 TENM1 TRIL VSTM4 PRELP AGXT2 GATA2 HSD11B2 F8 FYB1 KLF9 NOS2 SEMA3D PBX1 GUCY1A1 RASGRP3 UTRN SLC6A1 SASH1 THSD7A RUNDC3B FCHO2 NHERF2 ARHGEF6 PPFIBP2 NLRP1 GLTPD2 FOLH1 PCDH9 S1PR4 RFTN2 BTLA PRKCH IKZF3 TCF4 ACSS1 HLA-DMA CCL19 SLC60A2 MAGI2 NOTCH4 PTPRG PLCXD3 CLEC3B RNF212 CLEC18B SLC40A1 COL1A2 DDC AMY2B SLC17A1 ANKS1B AGT PPP1R3E MSI1 ZGLP1 EMCN GLIPR1L2 ESPN DNAH11 CD14 CCDC7 SNAI2 KDR SPEF2 SLC35F1 HDAC5 SYNPO2 GPR20 CX3CR1 PDE7B KCNE4 FCGR2A GMFG ZNF699 CSTA PNPLA7 BGN EYA4 RCN3 DLL4 FMO2 SLC23A3 BST2 MERTK TMEM88 LRCH2 AMN ATP1A2 UGT2A3 PLEKHG1 COL21A1 DDR2 ALPL TSPOAP1 NOVA2 PIPOX SLC5A10 CALCRL VAMP4 TBXA2R EMB SENP7 SLC27A2 CNTN4 BCL11B TCF7L1 DIO2 CCN4 PDE7A GPT ABCC2 DOCK11 PER3 C3AR1 KRABD3 TSHR BMX PDZRN3 PDLIM3 CNTRL OSBPL1A ATAD2B CCDC170 HP IFIT1 TAMALIN LCP1 INSR ODAD4 HLA-DOA FXYD6 BIN2 KIF5C FOXS1 CLEC14A N4BP2L1 ZNF280D CD37 CUBN GRIN3A LIFR RCSD1 MAP4K1 TTC32 VAMP2 GOLGA8A TMEM26 SEMA6C CLEC7A KCTD12 GAB3 ZNF331 PLEK GJA5 PPM1L LPAR6 IKZF1 KCNH6 CYP7B1 EBF1 IFIT2 MAOA SNX20 TAL1 SIGLEC8 ALDH5A1 COL14A1 CRACDL ZC3H6 SCN4B ARAP3 CD79B CSGALNACT1 PRKN FRMD4B ZNF521 FAM13A PLXNC1 KHK NTNG2 PLCL2 MAML3 PTH2R MAP2 CSMD1 PER2 HIF3A RHOU LGALS2 SOX5 TRMT9B NCKAP1L GOLGA8N MYOM1 MAP1A AGTR1 RASL12 PLN CCDC146 PARM1 CCDC148 MX2 ITGA11 C3orf70 CORO1A CYYR1 DCHS1 ALDH3A2 NID1 ELMO1 PNMA3 DIPK2B CISH HMCN1 CYSLTR1 DEFB1 ZFP14 LILRA2 RASA4B CPNE5
Column: Table_3.xlsx-downregulated-ZNF366
Caption: Click here for additional data file

Genes (355): ARF4 MCM10 HIGD1A ZBED2 KIF4A TUBA1A CDCA5 CDK1 DBNDD1 THSD4 C6orf132 NEIL3 RAN AMIGO2 TTC29 CAPG EPHB1 NAV3 PLCB4 TMEM132A SEMA3C ANXA3 CDC25C STIL ANKRD52 CCNE1 KRT80 GTSE1 C19orf81 FOXE1 ABTB2 TMEM217 ZPLD1 NTNG1 LOXL2 CXCL2 B4GALNT4 ELFN2 SEMA7A GJB3 LAMA3 UBASH3B RANGAP1 HOXB9 FHL2 LAMC2 PTPRJ PVR KRTAP2-3 DCBLD2 HBEGF IPO4 TLL2 CXCL6 FAM111B CD44 CCL2 CLMP HPDL PTGER2 TAGLN3 C1orf53 SLC25A52 DIAPH3 HMGA1 KIF3C NCAPG DMKN TRIM55 POC1A ARHGAP40 FBXO2 CDCA8 CTNNAL1 TPX2 CPA4 TROAP LAMB3 DRC10 MNX1 TRNP1 PLK2 HACD1 TXNRD1 DDIAS VARS1 RGS20 KLRG2 PRC1 BNC1 GDF5 TNC LCN2 TOP2A CCDC9B DUSP14 DEPDC1 LIF TSACC CENPM AURKB TNF TUBB NICOL1 NME1 ZHX1-C8orf76 C12orf75 SLCO4A1 CENPN C6orf141 DUSP5 RRM2 OXTR GALNT7 CXCL5 KCTD4 ANLN ANKRD2 DLGAP5 GARS1 GPR37L1 C3orf52 CORO1C TMEM154 CCNA2 C1orf116 EPHB2 PTTG1 UPK1B SH3BGRL3 PLAU NF2 FAM81A CST6 FN1 SERPINB7 PSAT1 SLC48A1 P2RY2 NUDT11 HKDC1 MAT2A IL23A AKR1B1 SACK1D PPIF S100A6 UCHL3 PRDX1 MT2A CXCL1 PRR11 SCEL MND1 SERPINE2 TALDO1 PSD3 IL6 DCDC2 ITGA3 HAS3 CEP55 KIFC1 SPDL1 NFKBIZ ASPHD1 BIRC5 NCAPH CKS2 INA HYAL3 SLC2A6 NKX3-1 LMNB1 KRT19 ULBP2 DHCR24 IQGAP3 HMGA2 HMBS PLAUR LRRC20 BUB1 IRAK1 COTL1 DCAF12L2 E2F7 EFHB DBN1 OTUB2 CDC45 ABTB3 KPNA2 PLIN3 SYT16 ANKRD1 PPIL1 PSMD2 UBE2S TUBB6 SPOCD1 TUBB4B SLC35F2 MT1E TCN1 TTK LFNG SKA3 SPNS2 SPOCK1 S100A16 PMAIP1 MAD2L1 SHISA2 TMEM178B FIBCD1 LMNB2 CXCL3 CENPF FOXA3 ECT2 MFSD2B HMMR FLNC NQO1 HASPIN CLIC6 ARL4C TUBB2A SMOX RAC3 FGFR1 ADAMTS3 PIMREG TRIM16 AK5 ANXA2 LRFN4 PLAAT1 TPD52L1 SERPINB8 ERVMER34-1 MSANTD3 CLCF1 S100A5 PKM PLK1 CORO2B PCLAF C15orf62 ZWINT EREG CENPW UBE2T IGSF23 TACC3 NT5E SIGLEC15 CXCL8 PHLDA2 MATN3 JPT1 KIF2C CDCP1 GPRC5A MAL2 CDC25A TNNT1 CDKN3 SLC25A22 RNF182 CDCA3 SLC52A2 IZUMO4 TFPI2 KLHL13 CCNB1 EEF1AKMT4 TRIP13 QPRT RRAS2 LGALS1 CTXN1 CBS KIF23 UCHL1 MTHFD1L SLC6A6 NRSN1 GABBR2 HS3ST1 G0S2 USB1 LRRN4 XDH SH2D5 ERFE DCAF12L1 ITGB3 CCNB2 MICAL2 RAD51 LOXL1 AURKA ODC1 SLPI FNDC4 NPM3 RAB3B NIBAN2 TNFRSF12A ADAMTS1 MKI67 COCH LAPTM4B CCNO SIRPB1 CDC6 UBE2C MSLN HJURP CLDN1 NCS1 TM4SF4 MRPL14 TK1 DTYMK CCNF ULBP3 MYBL2 TRPM8 PBK MELK UHRF1 TMEM158 STMN1 ORC1 SLC35F3 PROSER2 CDC20 CENPA MARS2 FOSL1 KIF20A MLLT11 POLE2 VGF TNFRSF10D TBC1D2 SMAD3 XKR4 BMAL2 ASF1B EPHA2 TFRC
Column: Table_3.xlsx-upregulated-PPP1R14B
Caption: Click here for additional data file

Paper: PMC9130782
